Paper: PMC12113831
Source: Rummagene, which extracts columns of genes from supplementary tables. Genes are given as human symbols even where the study used another organism, and not in the table's order.

Column: molecules-30-02152.nxml-Table_A1-Gene_Symbol
Genes (115): RRN3, LIMA1, YTHDF1, RBM28, THUMPD1, DNTTIP2, RPS24, SARNP, PELP1, MARK2, AHSG, PPME1, SRSF7, ALB, BAZ1B, HMGA2, LAD1, CNOT12, RPL36AL, UTP18, MT1H, PDLIM7, MAP1S, RBM10, NOLC1, HP1BP3, PRRC2C, MDC1, PLG, RPS8, EIF4H, H1-2, H1-4, MAP4, HNRNPA3, UHRF1, GRN, IGFBP2, RPL13, H1-10, DHCR7, KPNA3, RPS16, KPNA2, SEC23IP, EPB41L2, HMGA1, POLR2A, TAF15, NSA2, MVD, YY1, SAFB, RRP1B, MKI67, CDC27, FDFT1, SMU1, DNMT1, EXOSC6, TRIM32, DDX49, DDX54, CSNK1A1, RPS11, GALE, HMGCS1, MARK3, RBM14, CBX8, GNL2, DHX16, MAP2K4, DPF2, CTCF, IDI1, UQCRFS1, RPL23, TAGLN2, ATXN2L, LRRC47, RFC4, PKP3, H1-1, RPS29, MINK1, SERPINB5, TCOF1, YTHDF3, HMGB2, RPL37A, PPP1R18, SRRM2, KIF2C, RPL26, RRM2, PRKAR1A, CNN2, MAP7, CPD, MTDH, RPS14, ANXA11, EED, HMOX1, UBAP2L, LARP1, RPS4X, ROCK2, GNAI1, FBLN1, TMPO, SRRM1, RPL32, RPL39
